Paper: PMC4644446
Gene lists read by software from the paper's tables and supplementary files (Rummagene). Names were converted to human gene symbols, whatever the organism studied; row order is not kept.

Column: v1.xml-Table_1-Proteinname_uniport
Genes (12): COX5A, DLG3, ERC2, LRRC7, MBP, NDUFV1, NEFL, NEFM, PKP4, PLEC, PLP1, SPTAN1
